Source: Rummagene, which extracts columns of genes from supplementary tables. Genes are given as human symbols even where the study used another organism, and not in the table's order.

Genes (17): DOCK2 CLEC5A EOMES LCP1 PTPRC GNLY LBP FADS6 CD3D HAAO CARMIL2 TNFRSF13C RAB44 CD72 IL16 CD3E ABCA1
Column: 13567_2025_Article_1571.nxml-Table_2-Gene_name

Genes (11): IL7R IL12RB1 CCR2 IL21R IL10RA CSF2RB CCR5 IL2RG IL2RB C3AR1 IL20RA
Column: 13567_2025_Article_1571.nxml-Table_3-Receptor

Genes (13): LY9 CD79B CD8B2 CD3E CR1 FCRL4 PDCD1LG2 IGLL1 CTLA4 CD48 CD3D CD28 CD247
Column: 13567_2025_Article_1571.nxml-Table_4-Gene_name

Genes (21): CAT TOB1 NRCAM KIRREL3 PDK4 PENK HTR1D ORM1 KCNIP4 CCL20 HAS2 MBL2 WNT9A LYZ RGS2 FGB NOCT NR4A3 SLC27A6 ID2 CRISP3
Column: 13567_2025_1571_MOESM4_ESM.docx-0-Gene_symbol

Paper: PMC12243254
